Source: Rummagene, which extracts columns of genes from supplementary tables. Genes are given as human symbols even where the study used another organism, and not in the table's order.

Genes (112): AIRE, AREG, ASAP1, B2M, BMP6, BPI, CAMTA1, CCL11, CCL2, CCL22, CCL3, CCL4, CCL5, CCR7, CD209, CD274, CD3E, CD8A, CLEC7A, CX3CL1, CXCL10, CXCL13, CXCL9, DSE, EGF, FCGR1A, GATA3, GBP1, GBP2, GBP5, GNLY, GUSB, GZMA, GZMB, HCK, HPRT1, IDO1, IFI16, IFI35, IFI44, IFI44L, IFI6, IFIH1, IFIT2, IFIT3, IFIT5, IFITM3, IFNG, IL10, IL12A, IL12B, IL13, IL15, IL17A, IL1B, IL2, IL23A, IL5, IL6, IL9, IRF7, KIF1B, LAG3, LYN, MRC1, MRC2, NEDD4L, NLRC4, NLRP1, NLRP10, NLRP11, NLRP12, NLRP13, NLRP2, NLRP3, NLRP4, NLRP6, NLRP7, NOD1, NOD2, OAS1, OAS2, OAS3, PRF1, RORC, SLAMF7, SOCS1, STAT1, STAT2, TAGAP, TAP1, TAP2, TBC1D7, TBX21, TGFB1, TLR1, TLR10, TLR2, TLR3, TLR4, TLR5, TLR6, TLR7, TLR8, TLR9, TNF, TNFRSF18, TNIP1, TWIST1, VEGFA, ZNF331, ZNF532
Column: sj-docx-1-bmi-10.1177_11772719221099130.docx-1-Supplementary_Table_S2_The_distribution_of_the_156_genes_in_the_two_gene_panels_used_in_the_dc-RT_MLPA
Caption: sj-docx-1-bmi-10.1177_11772719221099130 – Supplemental material for Host Transcriptional Signatures Predict Etiology in Community-Acquired Pneumonia: Potential Antibiotic Stewardship Tools  Click here for additional data file

Paper: PMC9174553
